Gene lists read by software from the paper's tables and supplementary files (Rummagene). Names were converted to human gene symbols, whatever the organism studied; row order is not kept.

Genes (2344): AAAS, AASDHPPT, AATF, ABCC1, ABCC4, ABCC5, ABCC6, ABCE1, ABHD6, ABLIM1, ABR, ABRACL, ABTB3, ACAA2, ACAD9, ACAT1, ACBD6, ACIN1, ACOT2, ACOT4, ACP6, ACSF3, ACSM3, ACTL6A, ACVR2B, ADAMTS10, ADAMTS16, ADAMTS17, ADAMTS3, ADAMTSL1, ADARB2, ADAT2, ADCY7, ADGRA2, ADGRA3, ADGRB1, ADGRD2, ADM5, ADNP, ADORA2B, ADPGK, ADSL, ADSS2, AEN, AFG2A, AFG2B, AFM, AFMID, AGO2, AHCY, AHSA1, AIMP1, AIMP2, AKAP1, AKAP13, AKR1A1, ALAS1, ALAS2, ALDH18A1, ALDH1B1, ALDH7A1, ALG3, ALG8, ALG9, ALKBH2, ALKBH8, ALOX12, ALOXE3, AMD1, AMER1, AMH, AMMECR1, AMMECR1L, AMN, AMOTL1, AMOTL2, ANAPC1, ANAPC15, ANAPC7, ANGEL1, ANGPTL2, ANKHD1, ANKHD1-EIF4EBP3, ANKLE1, ANKMY1, ANKRD16, ANKRD18A, ANKRD18B, ANKRD28, ANKRD33B, ANKRD39, ANKS6, ANO3, ANOS1, ANP32A, ANP32B, ANP32E, ANTXR1, ANTXR2, AOPEP, AOX1, AP4B1, APEX1, APH1A, APOA5, APRT, ARCN1, ARHGAP10, ARHGAP11A, ARHGAP11B, ARHGAP32, ARHGEF10, ARHGEF2, ARL4AP5, ARL9, ARMC6, ARPIN, ARRB2, ARSG, ASCL1, ASPHD1, ASS1, ATAD2, ATF4, ATF5, ATIC, ATM, ATP10D, ATP11A, ATP11C, ATP1B3, ATP4A, ATP5F1A, ATP5F1B, ATP5MC1, ATP5MC2, ATP5ME, ATP5MG, ATP5MJ, ATP5PO, ATP6V1B1, ATPSCKMT, ATRIP, ATXN7L2, AURKA, AURKB, AVEN, B3GALNT2, B3GAT2, B3GNT5, B4GALNT3, B4GALT3, BAAT, BACH2, BAMBI, BANF1, BAP1, BARD1, BAZ1A, BCAT1, BCHE, BCL11A, BCL11B, BCL2L11, BCL7A, BCL9, BCLAF1P2, BDH1, BEND4, BFAR, BID, BIRC5, BKGD, BLM, BMP3, BMS1, BMX, BNIPL, BOD1, BOLA3, BOP1, BORA, BRD9, BRIX1, BRK1, BTBD7, BTF3, BTG3, BUB1, BUB1B, BUB1B-PAK6, BUD13, BYSL, BZW2, C13orf46, C14orf39, C14orf93, C19orf18, C19orf53, C1QBP, C1orf94, C20orf96, C21orf91, C2CD2, C2orf68, C3orf80, C4orf46, C6orf141, C8orf33, CA7, CABLES1, CACNA1E, CACYBP, CAD, CALML4, CALN1, CAMK1D, CAMKK2, CAMKV, CAMLG, CAVIN4, CBFA2T3, CBLN1, CBS, CBX5, CC2D2A, CCAR1, CCDC117, CCDC125, CCDC138, CCDC15, CCDC150, CCDC152, CCDC169, CCDC169-SOHLH2, CCDC187, CCDC51, CCDC77, CCDC88C, CCER2, CCNA2, CCNB1, CCNB1IP1, CCNB2, CCNE1, CCNI, CCNK, CCT2, CCT3, CCT4, CCT5, CCT6A, CCT7, CCT8, CD101, CD22, CD300LG, CD320, CDC14A, CDC20, CDC25A, CDC25C, CDC45, CDCA2, CDCA3, CDCA4, CDCA7, CDCA7L, CDK1, CDK2, CDK3, CDK4, CDK5RAP2, CDKL1, CDKN3, CDON, CDT1, CDV3, CEACAM19, CECR2, CEL, CENATAC, CENPA, CENPE, CENPF, CENPH, CENPK, CENPM, CENPN, CENPP, CENPU, CENPV, CENPW, CEP152, CEP164, CEP20, CEP295, CEP44, CEP57, CEP72, CEP78, CERK, CERKL, CFAP68, CFDP1, CGREF1, CHAC2, CHAF1A, CHAF1B, CHAMP1, CHAT, CHCHD2, CHCHD4, CHCHD6, CHD1L, CHD7, CHDH, CHEK1, CHEK2, CHODL, CHORDC1, CHRAC1, CHRNA5, CHSY3, CHTOP, CHURC1-FNTB, CITED1, CKAP2, CKS1B, CKS2, CLCN2, CLDN10, CLK2, CLMP, CLN6, CLNS1A, CLTRN, CLVS1, CMBL, CMSS1, CMTM7, CMTM8, CNBP, CNMD, CNNM1, CNNM3, CNOT1, CNOT10, CNOT9, CNRIP1, CNTN4, COA4, COCH, COL23A1, COL25A1, COLGALT2, COLQ, COPS7B, COPS9, COQ8A, COX5A, COX6B1, COX7C, CP, CPLX3, CPNE1, CPNE7, CPNE8, CPS1, CPSF2, CPXM1, CRACR2A, CRAMP1, CREB3L4, CREBZF, CRELD1, CRISP2, CRKL, CRLF1, CRTAP, CRYGD, CS, CSDE1, CSE1L, CSNK2A1, CSNK2A2, CSNK2A3, CSNK2B, CSPP1, CSRP2, CSTF1, CTBP2, CTCF, CTDSPL, CTNNB1, CTNNBL1, CTPS2, CTRL, CUL4A, CUL5, CUX2, CWC15, CWF19L2, CYFIP1, CYP27B1, CYP27C1, CYP2S1, CYTL1, DACH1, DACH2, DAP3, DARS1, DAXX, DAZAP1, DBF4, DCAF1, DCAF13, DCAF4, DCBLD2, DCLRE1B, DCP1A, DCPS, DCTPP1, DCXR, DDHD1, DDIAS, DDN, DDR2, DDX1, DDX10, DDX11, DDX18, DDX21, DDX23, DDX31, DDX39A, DDX39B, DDX46, DDX47, DDX54, DDX55, DEK, DEPDC1B, DEPDC5, DESI1, DET1, DEXI, DGAT2, DGLUCY, DGUOK, DHCR7, DHFR, DHODH, DHPS, DHX15, DHX30, DHX33, DHX35, DHX9, DIAPH1, DIAPH2, DIAPH3, DIMT1, DIPK2A, DIRAS1, DKC1, DLAT, DLGAP2, DLGAP5, DLL3, DLX2, DLX5, DLX6, DNAAF2, DNAAF5, DNAJA2, DNAJA3, DNAJC12, DNAJC21, DNAJC5G, DNMT1, DOC2A, DOCK5, DOLPP1, DPAGT1, DPH5, DPP7, DPY19L3, DRP2, DSCAML1, DSCC1, DTD1, DTD2, DTNBP1, DTYMK, DUS2, DUS3L, DUSP12, DUSP16, DUSP4, DUSP7, DYM, DYRK2, DZIP1, E2F1, E2F3, E2F5, EARS2, EBF3, EBLN2, EBPL, ECPAS, ECSIT, ECT2, EDARADD, EED, EEF1A1, EEF1AKMT3, EEF1AKMT4, EEF1B2, EEF1D, EEF1E1, EEF1G, EEF2, EEF2K, EFS, EGR3, EHMT2, EI24, EIF2A, EIF2AK3, EIF2AK4, EIF2B5, EIF2D, EIF2S1, EIF2S2, EIF2S3, EIF3A, EIF3B, EIF3C, EIF3CL, EIF3D, EIF3E, EIF3H, EIF3K, EIF3L, EIF4A1, EIF4B, EIF4EBP1, EIF4EBP3, EIF4G1, EIF5A, EIF5AL1, EIF5B, ELAVL1, ELK1, ELMOD1, ELP6, EMG1, ENO1, ENOPH1, ENTR1, ENTREP1, EPOP, EPRS1, EPS15L1, ERBB4, ERCC2, ERCC3, ERCC6L, ERCC8, ERFE, ERGIC1, ERGIC3, ERH, ERICH1, ERLIN1, ERVH48-1, ESF1, ESRP2, ESRRB, ESYT3, ETF1, ETFA, ETV1, EVPLL, EWSR1, EXO1, EXOG, EXOSC2, EXOSC5, EXOSC7, EXPH5, F2R, FABP6, FADS1, FAH, FAM120A, FAM13A, FAM149A, FAM178B, FAM216A, FAM76B, FAM86B2, FAN1, FANCA, FANCD2, FANCG, FANCI, FANCM, FARP1, FARSB, FASTKD3, FBL, FBLN1, FBN2, FBXL7, FBXO17, FBXO5, FCHSD2, FCRLB, FDFT1, FDPS, FDX1, FDXACB1, FERMT1, FEZ1, FGD4, FGF2, FGF5, FGF9, FGL1, FIGN, FJX1, FKBP10, FKBP1A, FKBP4, FKBP5, FKBP7, FLAD1, FLNB, FLNC, FMNL2, FNTB, FOXC1, FOXM1, FOXN2, FOXN3, FOXRED1, FRAS1, FRMD4B, FSBP, FSCB, FTSJ1, FUBP1, FUBP3, FUNDC2, FUS, FUT4, FXN, FXYD6, FYRD1, FZD2, G3BP1, GABBR2, GABPB2, GABRA2, GABRA3, GABRA5, GABRB2, GAL, GALNT14, GALNT17, GALNT18, GALNT2, GALNT7, GAPDH, GAR1, GARNL3, GART, GATA4, GATAD2A, GCAT, GCDH, GCLC, GDAP1L1, GDI2, GEMIN4, GEMIN5, GEMIN7, GFOD1, GGA2, GGCT, GINS1, GINS2, GINS3, GINS4, GIPR, GJC1, GLB1, GLB1L2, GLDC, GLI2, GLYCTK, GMDS, GMNN, GMPS, GNA14, GNB3, GNG4, GNL3, GNL3L, GNPAT, GNPNAT1, GOLGA6L9, GOLIM4, GOLM1, GORASP2, GOT2, GP6, GPATCH4, GPC6, GPD1L, GPHN, GPR150, GPR161, GPR19, GPR26, GPR27, GPR6, GPR63, GPRC5B, GPT2, GRAMD1B, GRB14, GREB1L, GRIA3, GRIA4, GRID1, GRIK4, GRIP2, GRM2, GRM5, GRM6, GRPEL1, GRSF1, GSPT1, GSR, GSTZ1, GSX2, GTF2E2, GTF2F2, GTF3C3, GTPBP1, GTPBP4, GTSE1, GUCY1A2, GUF1, GVQW3, GYPC, GYS2, H1-2, H1-3, H1-5, H2AC11, H2AC12, H2AC13, H2AC14, H2AC15, H2AC19, H2AC20, H2AC21, H2AC25, H2AC6, H2AC8, H2AX, H2BC11, H2BC12, H2BC12L, H2BC13, H2BC14, H2BC15, H2BC17, H2BC18, H2BC21, H2BC5, H2BC9, H3C1, H3C10, H3C11, H3C12, H3C13, H3C2, H3C4, H3C6, H3C7, H3C8, H4C1, H4C13, H4C2, H4C6, H4C8, H4C9, HACD3, HACL1, HADH, HADHA, HAS3, HASPIN, HAUS1, HAUS4, HAUS6, HAUS7, HAX1, HBA1, HBQ1, HCRTR2, HDAC2, HDDC2, HDGF, HDHD5, HDLBP, HEMK1, HES6, HHAT, HIGD2A, HIKESHI, HILPDA, HINFP, HINT1, HJURP, HK2, HM13, HMBS, HMGA1, HMGA2, HMGB1, HMGB2, HMGB3, HMGXB4, HMMR, HMX2, HNF4G, HNRNPA0, HNRNPA1, HNRNPA1L2, HNRNPA1L3, HNRNPA3, HNRNPAB, HNRNPC, HNRNPD, HNRNPF, HNRNPH1, HNRNPH3, HNRNPK, HNRNPL, HNRNPM, HNRNPU, HNRNPUL1, HOXD10, HOXD11, HOXD13, HOXD4, HOXD9, HPDL, HPS3, HPS4, HRH3, HS6ST2, HSCB, HSD17B2, HSD17B6, HSF4, HSP90AB1, HSPA8, HSPA9, HSPD1, HSPE1, HSPE1-MOB4, HTD2, HTR3A, HUNK, HYAL2, HYLS1, HYOU1, IARS1, IDH2, IER2, IER5, IFRD2, IFT46, IGBP1, IGDCC3, IGF2BP1, IGF2BP2, IGF2BP3, IGFBP2, IGFBPL1, IGSF9, IGSF9B, IL12A, IL17RB, ILF2, ILF3, IMMT, IMP3, IMP4, IMPA2, IMPDH2, INAVA, ING5, INO80C, INTS10, INTS13, INTS14, INTS7, INTS9, INVS, IP6K2, IPO4, IPO5, IPO7, IQCB1, IQCF1, IRF2BP2, IRX3, IRX5, ISM2, ITFG2, ITGA9, ITGB1BP2, ITPR1, ITPRIPL1, IVD, IVNS1ABP, IWS1, JADE1, JAGN1, JAM2, JAM3, JPH1, JPT2, JRKL, KANSL2, KARS1, KAT14, KATNB1, KCNAB1, KCNAB3, KCNF1, KCNG3, KCNH8, KCNJ14, KCNN2, KCNS1, KCNS2, KCNT2, KCTD14, KCTD6, KCTD8, KDELR1, KDM3B, KDM4D, KIAA1143, KIAA1958, KICS2, KIF11, KIF15, KIF20A, KIF22, KIF23, KIF4A, KIF6, KIZ, KLF1, KLF15, KLHL13, KLHL18, KLHL23, KLHL25, KLHL31, KLRG2, KMT2A, KNOP1, KNSTRN, KRI1, KRTAP5-1, KRTCAP2, KXD1, KYAT1, L3MBTL3, LAG3, LAMA1, LAMB1, LAPTM4B, LARP1, LARS1, LARS2, LBR, LDHA, LDHB, LDOC1, LEAP2, LEO1, LETMD1, LGI2, LGR4, LGR5, LHX3, LHX4, LIAS, LIG3, LIMD1, LIMS3, LMF1, LMNB1, LMNB2, LMO3, LNX2, LPAR3, LPCAT1, LPL, LRATD2, LRFN2, LRIT3, LRP5, LRPPRC, LRR1, LRRC34, LRRC7, LRRC8B, LRRN1, LRRN4, LRRTM2, LSG1, LSM14A, LSM2, LSM3, LSM4, LSM7, LTAP1, LTB4R, LTB4R2, LTV1, LUC7L, LY6E, LYAR, LYPD5, LYPLA1, LYRM1, LYRM4, MACROH2A1, MACROH2A2, MAD2L1, MAGEA3, MAGOHB, MAJIN, MAK16, MAN2A2, MANF, MAP3K20, MAP4K4, MAPKAPK3, MARS2, MARVELD1, MASTL, MAT2A, MATK, MAZ, MBNL3, MCCC1, MCCC2, MCEE, MCM10, MCM2, MCM3, MCM3AP, MCM4, MCM5, MCM6, MCM7, MCPH1, MCTS2, MCU, MDH2, MDM4, MDN1, ME3, MED12, MED12L, MED17, MEIOC, MEPCE, METAP1, METAP1D, METAP2, METTL1, METTL13, METTL16, METTL21A, METTL26, METTL8, MEX3A, MEX3B, MFAP4, MFNG, MGAT2, MGME1, MIDEAS, MIEF1, MIS18A, MIS18BP1, MISO1, MIX23, MKRN2, MLH1, MLST8, MMACHC, MMP10, MMP2, MMS19, MMS22L, MND1, MNX1, MPHOSPH10, MPI, MPIG6B, MPST, MPV17L, MRE11, MRPL1, MRPL11, MRPL14, MRPL15, MRPL16, MRPL18, MRPL3, MRPL30, MRPL36, MRPL37, MRPL4, MRPL44, MRPL45, MRPL48, MRPL51, MRPL52, MRPL54, MRPL9, MRPS17, MRPS2, MRPS24, MRPS25, MRPS27, MRPS35, MRPS5, MRPS9, MRRF, MSANTD2, MSANTD4, MSH6, MTAP, MTARC1, MTERF3, MTERF4, MTFP1, MTFR1, MTFR2, MTHFD1, MTHFD1L, MTHFD2, MTHFD2L, MTHFSD, MTMR2, MTR, MTREX, MTRR, MTX1, MTX3, MUC4, MUC6, MYB, MYBL1, MYBL2, MYCN, MYO1B, NABP2, NACA, NACA2, NAF1, NALF2, NANS, NAP1L1, NARS2, NASP, NBAS, NCAPD2, NCAPD3, NCAPG, NCAPH, NCBP1, NCBP2, NCOA5, NCR3LG1, NDC1, NDC80, NDE1, NDUFA7, NDUFAF2, NDUFAF3, NDUFB9, NDUFV3, NEIL3, NEMP1, NETO2, NEU3, NEUROD1, NEUROG2, NF2, NFATC3, NFATC4, NFIB, NFRKB, NFX1, NFYA, NHEJ1, NHP2, NHSL1, NIF3L1, NIFK, NIP7, NIPSNAP1, NKAIN4, NKAPD1, NKPD1, NLE1, NME1, NME1-NME2, NME2, NME4, NME6, NNT, NOA1, NOAZFP, NOB1, NOCT, NOL6, NOL8, NOLC1, NONO, NOP10, NOP14, NOP16, NOP2, NOP53, NOP58, NOP9, NPAT, NPIPB4, NPM1, NPM3, NPPA, NPR3, NPRL2, NPRL3, NPW, NR2C2AP, NR2F1, NR5A2, NRARP, NRDE2, NRGN, NRIP1, NSA2, NSMAF, NSMCE1, NSMCE4A, NSUN2, NT5DC3, NTHL1, NTSR1, NUCLEOLIN, NUDT11, NUDT15, NUDT5, NUP155, NUP188, NUP210, NUP35, NUP43, NUP50, NUP62, NUP88, NUSAP1, NXN, NXT1, OCIAD2, OGFOD1, OGT, OLA1, OLFM2, OPRD1, ORC1, ORC6, OSBPL1A, OSGEPL1, OST4, OTP, OVOL2, OXA1L, OXCT1, OXSR1, P2RX5, P3H4, PA2G4, PABPC1, PABPC3, PABPC4L, PABPC5, PABPN1, PACC1, PAFAH1B2, PAICS, PAK1IP1, PALD1, PAM16, PANK1, PANX1, PAPSS1, PAQR3, PAQR5, PARP1, PARP11, PARP16, PATZ1, PAX5, PAXBP1, PBDC1, PBX3, PCBP1, PCBP2, PCCB, PCDH11X, PCDHGC3, PCF11, PCGF1, PCGF3, PCID2, PCLAF, PCNA, PCOLCE, PCOLCE2, PCSK7, PCSK9, PDCD11, PDCD5, PDCL3, PDE3B, PDE4B, PDE7A, PDGFRA, PDHA1, PDIA5, PDIA6, PDK1, PDLIM1, PDLIM4, PDS5A, PDSS1, PEDS1-UBE2V1, PELI2, PER2, PES1, PET100, PET117, PEX5, PEX5L, PFAS, PFDN2, PFKFB3, PFKM, PGAP2, PGM2, PHACTR3, PHB2, PHF20, PHF21B, PHF5A, PHF8, PHGDH, PHKA1, PHKG1, PI4K2B, PIEZO2, PIF1, PIGU, PIGW, PIMREG, PINX1, PITX1, PKD2, PKM, PKN3, PKNOX2, PKP4, PLAC8L1, PLAGL2, PLCB4, PLCE1, PLD6, PLEKHA7, PLEKHG3, PLEKHG4B, PLIN4, PLIN5, PLK1, PLK4, PLPPR5, PLS1, PM20D2, PMAIP1, PMM2, PMS1, PNN, PNO1, PNPLA3, PNPLA5, PNPT1, POC1A, POFUT1, POGLUT1, POGLUT2, POGLUT3, POLA2, POLD2, POLDIP3, POLE2, POLE3, POLE4, POLH, POLQ, POLR1A, POLR1B, POLR1C, POLR1D, POLR1E, POLR1G, POLR1H, POLR2D, POLR2H, POLR3D, POLR3E, POLR3G, POLR3H, POLR3K, POP1, POPDC1, POPDC3, POU5F1B, PPA1, PPA2, PPARGC1A, PPAT, PPEF1, PPIA, PPIB, PPID, PPIF, PPIL1, PPIL3, PPP2R1B, PPP2R3C, PPRC1, PQBP1, PRAG1, PRC1, PRDM10, PRDM8, PRDX2, PRDX4, PRDX6, PRELID1, PREP, PRIM1, PRKAR2A, PRKDC, PRKX, PRMT1, PRMT2IP, PRMT5, PRMT7, PRMT8, PROK2, PROKR2, PRPF3, PRPF4, PRPF8, PRPS2, PRR11, PRR14L, PRR18, PRR22, PRR3, PRRX2, PRSS12, PRSS3, PRXL2A, PSAT1, PSD3, PSMB5, PSMG1, PSRC1, PTBP1, PTCD2, PTCD3, PTDSS1, PTGER2, PTGFRN, PTGR2, PTH2R, PTMA, PTPN13, PTPN2, PTPRG, PTPRO, PTRH2, PTRHD1, PTTG1, PUM3, PUS1, PUS3, PUS7, PVR, PYCR1, QPRT, QRICH1, QSOX2, QTRT1, QTRT2, RAB33A, RAB34, RAB39A, RABEPK, RABGGTB, RACGAP1, RACK1, RAD18, RAD50, RAD51, RAD54B, RAD54L2, RAF1, RAG2, RAI14, RALGAPA2, RAMACL, RAMP2, RAN, RANBP1, RASA3, RASEF, RASL10B, RASL11B, RBBP8, RBFA, RBL1, RBM14, RBM15, RBM15B, RBM25, RBM3, RBM6, RBM7, RBMX, RBP4, RBSN, RCC1, RCCD1, RCL1, RCOR1, RDX, RELN, REXO2, REXO4, RFC1, RFC4, RFESD, RFT1, RFWD3, RFX2, RFX5, RFXANK, RGS10, RGS20, RHCG, RHNO1, RHOA, RHOBTB1, RHOBTB3, RHOV, RIOX1, RIPOR3, RIPPLY2, RNASEH2A, RNASET2, RNF103-CHMP3, RNF113A, RNF114, RNF122, RNF168, RNF169, RNF214, RNF24, RNF26, RNF4, RNPS1, ROR2, RPA4, RPAP1, RPF2, RPGRIP1L, RPIA, RPL10, RPL10A, RPL11, RPL12, RPL13, RPL13A, RPL14, RPL15, RPL17, RPL17-C18orf32, RPL18, RPL18A, RPL19, RPL21, RPL22L1, RPL23, RPL23A, RPL24, RPL26, RPL27, RPL27A, RPL28, RPL29, RPL3, RPL30, RPL31, RPL32, RPL34, RPL35, RPL35A, RPL36, RPL36A, RPL36A-HNRNPH2, RPL36AL, RPL37, RPL37A, RPL38, RPL39, RPL4, RPL41, RPL5, RPL6, RPL7, RPL7A, RPL7L1, RPL8, RPL9, RPLP0, RPLP1, RPLP2, RPP25L, RPP38, RPP40, RPS10, RPS10-NUDT3, RPS11, RPS12, RPS13, RPS14, RPS15, RPS15A, RPS16, RPS17, RPS18, RPS19, RPS2, RPS20, RPS21, RPS23, RPS24, RPS25, RPS26, RPS27, RPS27A, RPS28, RPS29, RPS3, RPS3A, RPS4X, RPS5, RPS6, RPS7, RPS8, RPS9, RPSA, RPSA2, RPUSD3, RPUSD4, RRP1, RRP15, RRP1B, RRP9, RRS1, RSL1D1, RSL24D1, RTCB, RTL10, RTN4RL2, RTRAF, RUMY1, RUMY2, RUMY3, RUMY4, RUVBL1, RYK, SAAL1, SACK1B, SACK1D, SAE1, SAFB, SAMD13, SAMM50, SAP30, SAPCD2, SARS2, SATB1, SATB2, SCAF4, SCAP, SCARB1, SCARF2, SCD, SCFD2, SCLY, SCML1, SCML2, SCRT2, SDHAF3, SDR39U1, SEC13, SEC22C, SEC31A, SECISBP2, SEH1L, SELENOV, SEMA3F, SEPHS1, SERBP1, SERF2, SERPINF1, SET, SETD5, SETD7, SETDB1, SETMAR, SETSIP, SF3A2, SF3B3, SF3B5, SFXN2, SFXN4, SGCZ, SGF29, SGO1, SH2D4A, SH3KBP1, SH3YL1, SHB, SHC3, SHCBP1, SHISA3, SHISA5, SHISA9, SHLD2, SHMT2, SIAH2, SIGMAR1, SIK3, SINHCAF, SIRAL2, SIRT5, SIX2, SIX4, SKA3, SKIDA1, SKP2, SLBP, SLC12A8, SLC13A3, SLC16A1, SLC16A14, SLC16A6, SLC16A9, SLC19A1, SLC19A2, SLC19A3, SLC1A5, SLC1A6, SLC20A1, SLC22A13, SLC22A16, SLC22A5, SLC23A3, SLC25A15, SLC25A19, SLC25A20, SLC25A23, SLC25A3, SLC25A37, SLC25A38, SLC25A5, SLC27A2, SLC27A5, SLC29A2, SLC2A4, SLC30A3, SLC35F1, SLC35F2, SLC35G1, SLC35G2, SLC37A4, SLC38A5, SLC39A1, SLC39A10, SLC39A4, SLC3A2, SLC41A3, SLC43A1, SLC4A11, SLC4A7, SLC5A6, SLC67A2, SLC6A11, SLC6A15, SLC6A6, SLC7A1, SLC7A2, SLC7A5, SLC7A6, SLCO4A1, SLCO5A1, SLIRP, SLIT1, SLITRK4, SLX9, SMAD3, SMAD6, SMARCA2, SMARCC1, SMC4, SMDT1, SMIM26, SMO, SMS, SMYD3, SMYD5, SNAPC1, SNCAIP, SNRNP200, SNRPA, SNRPA1, SNRPB, SNRPD1, SNRPD2, SNRPE, SNRPF, SNRPG, SNU13, SNUPN, SNX19, SNX5, SOCS2, SOHLH2, SORD, SOX9, SPART, SPATA22, SPATA9, SPATS2L, SPC24, SPG21, SPIDR, SPIN2A, SPIN2B, SPINT1, SPTSSB, SRF, SRFBP1, SRGAP2C, SRPK1, SRPRB, SRSF1, SRSF2, SRSF3, SRSF6, SRSF7, SRSF8, SSB, SSR2, SSR3, SSR4, SSRP1, ST13, ST3GAL4, ST3GAL6, ST6GAL1, ST6GAL2, STAMBPL1, STARD7, STAU1, STC2, STK24, STOML2, STT3A, STT3B, STXBP6, SUGCT, SULF2, SULT1C4, SUMF2, SUMO3, SUPT16H, SUPV3L1, SUSD5, SUV39H2, SVIP, SYNCRIP, SYNDIG1, SYT6, TACC3, TAF1D, TAF4B, TAFA5, TAL1, TAMM41, TANC1, TARS1, TASP1, TATDN2, TBC1D1, TBC1D14, TBC1D30, TBC1D4, TBC1D5, TBL1X, TBX22, TCF12, TCF3, TCP1, TDP1, TEAD4, TEN1, TENM4, TENT4A, TES, TET1, TEX10, TEX15, TFAP4, TFDP1, TFDP2, TFRC, TGFBRAP1, TGIF1, TGIF2, TGIF2-RAB5IF, TGM4, TGS1, THEM6, THG1L, THOC6, THSD8, THUMPD3, THYN1, TIAM1, TICRR, TIGD1, TIGD7, TIMCC, TIMELESS, TIMM10, TIMM13, TIMM50, TIMM8A, TIMM8B, TIMM9, TIPIN, TJP2, TKT, TLCD5, TLE3, TLK1, TMA16, TMA7, TMED3, TMEM100, TMEM123, TMEM126A, TMEM126B, TMEM131L, TMEM158, TMEM163, TMEM177, TMEM192, TMEM218, TMEM231, TMEM243, TMEM25, TMEM268, TMEM41A, TMEM42, TMEM43, TMEM45B, TMEM64, TMEM68, TMEM97, TMEM98, TMLHE, TMPO, TMPPE, TMPRSS13, TMPRSS5, TMSB15B, TMTC4, TNFRSF10B, TNFRSF10D, TNFRSF19, TNFRSF21, TOMM20, TOMM22, TOMM34, TOMM5, TOMM6, TOMM7, TOP2B, TOX3, TP53, TP53BP2, TP53I11, TPD52L1, TPM4, TPT1, TPX2, TRA2B, TRAF5, TRAIP, TRAP1, TRAPPC4, TREX2, TRHDE, TRIM14, TRIM27, TRIM28, TRIM54, TRIM59, TRIM65, TRIM71, TRIM9, TRIP13, TRIR, TRMT1, TRMT11, TRMT13, TRMU, TRNT1, TRPM1, TRUB2, TSEN2, TSKU, TSN, TSPAN11, TSPAN14, TSPEAR, TSTD2, TTC12, TTC22, TTC36, TTF2, TTI1, TTK, TTLL12, TTLL4, TUBB1, TUBGCP3, TUBGCP4, TUFM, TWIST1, TWNK, TXLNG, TXN, TXN2, TXNDC5, TXNL4B, TYMS, U2AF2, UBA2, UBA52, UBAC2, UBAP2, UBE2C, UBE2E1, UBE2G2, UBE2I, UBE2R2, UBE2S, UBE2T, UBE2V1, UBE3D, UBE4A, UBN1, UBP1, UBQLN4, UBXN8, UCK2, UGDH, UGT8, UHRF1, UIMC1, UMPS, UNG, UQCC5, UQCRC1, UQCRFS1, UQCRH, URB1, URB2, URGCP-MRPS24, URI1, USP10, USP2, USP28, USP39, USP7, USPL1, UTP14A, UTP15, UTP20, UTP25, UTP3, UTP4, UVRAG, UXS1, UXT, VARS1, VASH2, VAX2, VDAC1, VDAC2, VEGFD, VGLL4, VHL, VILL, VIPR1, VN1R2, VPS26B, VPS72, VRK1, VSIG10, VTCN1, VWA2, VWCE, WARS2, WASF1, WDHD1, WDR12, WDR27, WDR3, WDR36, WDR4, WDR43, WDR46, WDR5, WDR6, WDR75, WDR77, WDR82, WDR83OS, WDR89, WNK2, WNT5B, WNT8B, WRN, WWC1, XKR5, XPC, XPNPEP3, XPO5, XPO6, XPOT, XRCC2, XRCC3, XRCC5, XRCC6, XRN2, XXYLT1, XYLB, YARS2, YBX1, YEATS2, YLPM1, YY1, ZBED3, ZBED4, ZBTB12, ZBTB21, ZBTB24, ZBTB44, ZBTB5, ZC3H12C, ZC4H2, ZCCHC4, ZCCHC7, ZDHHC22, ZDHHC9, ZFP64, ZGLP1, ZIC2, ZIC5, ZIK1, ZKSCAN7, ZMAT4, ZMYND10, ZMYND19, ZNF107, ZNF114, ZNF121, ZNF124, ZNF135, ZNF141, ZNF154, ZNF16, ZNF165, ZNF169, ZNF174, ZNF202, ZNF217, ZNF219, ZNF229, ZNF232, ZNF239, ZNF256, ZNF263, ZNF285, ZNF300, ZNF317, ZNF32, ZNF320, ZNF385B, ZNF391, ZNF395, ZNF417, ZNF418, ZNF426, ZNF440, ZNF443, ZNF460, ZNF462, ZNF473, ZNF485, ZNF491, ZNF492, ZNF496, ZNF502, ZNF514, ZNF516, ZNF519, ZNF525, ZNF528, ZNF530, ZNF536, ZNF548, ZNF550, ZNF551, ZNF556, ZNF560, ZNF561, ZNF562, ZNF565, ZNF573, ZNF577, ZNF581, ZNF586, ZNF587B, ZNF589, ZNF610, ZNF616, ZNF618, ZNF619, ZNF620, ZNF621, ZNF630, ZNF639, ZNF649, ZNF66, ZNF660, ZNF665, ZNF667, ZNF671, ZNF677, ZNF682, ZNF69, ZNF692, ZNF695, ZNF724, ZNF732, ZNF738, ZNF74, ZNF749, ZNF766, ZNF77, ZNF783, ZNF8, ZNF814, ZNF816-ZNF321P, ZNF829, ZNF835, ZNF839, ZNF844, ZNF850, ZNF852, ZNF878, ZNF883, ZNF90, ZNF93, ZNHIT6, ZNRF3, ZPR1, ZRANB3, ZSCAN12, ZSCAN2, ZSCAN22, ZSCAN32, ZW10
Column: 41467_2023_38747_MOESM6_ESM.xlsx-MNA_genes_up-gene_name
Caption: comparing differentially expressed genes in high-risk neuroblastomas with or without MYCN amplification. This revealed **4**  Supplementary Data 4

Genes (22): ADAM22, ADGRA3, ANKRD26, BAZ1A, CCNB1, CEP43, CEP57, COCH, DDX1, DEPDC1B, FGD4, KIF15, MAN1A2, MDN1, NBAS, NEIL3, NFIB, NRIP1, PRSS12, SKA3, SLCO5A1, SLIT3
Column: 41467_2023_38747_MOESM6_ESM.xlsx-MNA_circs_up-gene_name
Caption: comparing differentially expressed genes in high-risk neuroblastomas with or without MYCN amplification. This revealed **4**  Supplementary Data 4

Genes (392): AATF, ABCA3, ABCA5, ACER2, AFDN, AGAP1, AHI1, AKAP11, AKAP12, AKAP6, ALS2, AMN1, ANK1, ANKRD12, APBB2, ARGLU1, ARHGAP12, ARID1A, ARL13B, ASAP1, ASH2L, ATF2, ATP11B, ATP2B4, ATP6V0A1, ATXN2, AUTS2, BBS9, BBX, BCAS3, BCLAF3, BRAF, BRAP, BRD10, BRINP3, BROX, CABYR, CACNA1B, CACNA2D3, CAMTA1, CATSPERT, CCDC126, CCDC146, CCDC30, CCDC7, CCDC90B, CCNY, CCNYL1, CCSER2, CD163L1, CD99L2, CDC42, CDK17, CDK5RAP2, CDK8, CDKAL1, CDYL2, CENPS-CORT, CEP112, CFAP210, CHST15, CLIP1, CLOCK, CNOT2, CNOT4, CNTN1, COMMD1, CPLANE1, CREBRF, CSRNP2, DCLK2, DEGS1, DENND2A, DENND5B, DHX16, DLC1, DMXL2, DNAI4, DNAJC16, DNAJC5, DNAJC6, DPYSL2, DZIP3, EDIL3, EFCAB11, EIF3A, EIF4B, EIF4G3, ELAVL2, ELMOD2, ENOX1, EPS15, ERC1, ERCC6, EXOC6B, FAF1, FAIM, FAM120B, FAM13B, FAM193A, FAM193B, FAM228B, FBXL13, FBXL17, FBXL5, FBXO7, FCHO2, FER, FGD6, FOCAD, FTO, FYN, GCH1, GLG1, GLI3, GNAO1, GNB1, GOLM2, GON4L, GPBP1L1, GPR137C, HDAC5, HECTD4, HERC1, HERPUD2, HIPK3, HOOK3, HP1BP3, ICA1L, ILRUN, INTS2, IQGAP1, ITGA8, ITM2B, ITSN2, KANSL1L, KATNAL1, KATNAL2, KCNB1, KCNB2, KCNH7, KCNMA1, KDM1A, KHDC4, KHDRBS1, KIAA0319L, KIDINS220, KIF1B, KLHDC10, KLHL24, KLHL8, KMT2E, KPNA5, KRABD5, LATS1, LDLRAD3, LEPROTL1, LIFR, LIN28B, LINS1, LMBR1, LMBRD1, LMTK2, LPAR1, LPP, LPXN, LRRC4C, LZIC, MAGI2, MAML3, MAOA, MAP2, MAP3K4, MAP4K3, MAP7, MAPK1, MAPT, MARCHF6, MBD5, MBOAT2, MCCC1, MCF2L2, MDGA1, MED1, MED13, MED13L, MEIS3, MGA, MIB1, MID2, MIMS1, MINDY3, MNT, MTA3, MTNAP1, MTOR, MTSS1, MYO5A, MYT1L, N4BP2L2, NAPEPLD, NAV3, NCBP3, NCOA6, NECTIN3, NEDD4L, NEK1, NFAT5, NMRAL1, NPHP1, NRG1, NRXN1, NRXN2, NTNG1, NUDC, NUFIP2, NUP133, NUP35, OAT, OMA1, OSBPL9, OTUD7B, PAK3, PAN3, PARP12, PCLO, PCMTD1, PCNX2, PEX1, PHF20L1, PI4KB, PITPNB, PLEKHA5, PLEKHM2, PLXNC1, POMT1, POU2F1, PPIG, PPIL4, PPP1R12A, PPP2R2B, PRDM2, PRKAA1, PSMB1, PSMD5, PTN, PTPRA, PUM1, QRICH2, R3HDM2, RAB2A, RAB3IP, RABGAP1, RALGPS1, RASA2, RB1, RBM23, RBM41, RBM45, REPS2, RERE, REV1, RGS5, RGS7, RIC3, RIMS2, RLF, RNF10, RNF111, RNF19B, RNF34, RNMT, RPS6KB1, RPTOR, RSRC2, RTN3, RTN4, SANBR, SCN8A, SDF4, SDK1, SEC22A, SERGEF, SGIP1, SH3GLB1, SH3RF1, SLC15A4, SLC18A2, SLC25A26, SLC38A6, SLC39A6, SLC41A2, SLC45A4, SLC8A1, SLC9D1, SLIT2, SMAD2, SMARCA1, SMARCAD1, SMARCC2, SND1, SNX14, SOBP, SOCS7, SORBS2, SORCS1, SOX6, SP140L, SP3, SPAG9, SPEN, SSR1, STK39, STK40, STOX2, STXBP5L, SUCO, SYF2, SYT14, TANC2, TANK, TASOR, TAX1BP1, TBC1D14, TBCD, TBCE, TEX2, TLN2, TMCC1, TMEM116, TMEM132C, TMEM50A, TMTC1, TMTC2, TMTC3, TNRC6C, TOM1L1, TP53BP1, TPST1, TRA2A, TRAPPC6B, TRIM2, TRIP12, TRIT1, TRRAP, TRUB1, TSHZ2, TTBK2, TTC7A, TTLL11, TTLL5, TULP4, TUSC3, UBE3C, UBR2, UGP2, UNC80, USP48, VAPA, VMP1, VPS13C, VPS13D, WDPCP, WDR41, WDR7, YTHDF3, YY1AP1, ZBTB10, ZBTB46, ZC3H13, ZC3H6, ZCRB1, ZDBF2, ZDHHC20, ZEB1, ZFAND6, ZFYVE27, ZMYM4, ZNF236, ZNF254, ZNF33B, ZNF362, ZNF398, ZNF407, ZNF483, ZNF493, ZNF608, ZNF609, ZNF652, ZNF800, ZNF880, ZSWIM5
Column: 41467_2023_38747_MOESM6_ESM.xlsx-MNA_circs_down-gene_name
Caption: comparing differentially expressed genes in high-risk neuroblastomas with or without MYCN amplification. This revealed **4**  Supplementary Data 4

Paper: PMC10319804 (part 4 of 6)
